Gene lists read by software from the paper's tables and supplementary files (Rummagene). Names were converted to human gene symbols, whatever the organism studied; row order is not kept.

Genes (5): CCL2, CCL5, CXCL10, GFM1, IL6
Column: ehp-118-1251.nxml--Marker
Caption: EGF, RANTES, MCP-1, and IP-10, were analyzed further, and the results are depicted in **Table 4**  Concentrations of cytokines/chemokines from NLFEFGIL-1αIL-6IL-8MCP-1RANTESGROIP-10

Paper: PMC2944085
